Paper: PMC8654903
Source: Rummagene, which extracts columns of genes from supplementary tables. Genes are given as human symbols even where the study used another organism, and not in the table's order.

Column: 41598_2021_3211_MOESM8_ESM.xlsx-Sheet1-Unnamed_5
Caption: unique peptides (95% confidence per peptide) were identified in uninfected A. aegypti SG (Table **S3**)  Supplementary Table S3
Genes (7): CFB, MECP2, UNK, MET, SLC6A7, TYRP1, CS

Column: 41598_2021_3211_MOESM9_ESM.xlsx-Sheet1-Unnamed_11
Caption: downregulated proteins following DENV2, ZIKV or CHIKV infection, respectively (Fig. 2a,b; Fig. S2, Table **S4**)  Supplementary Table S4
Genes (6): SLC6A7, CFB, MET, CS, MECP2, UNK
